Paper: PMC11977054
Source: Rummagene, which extracts columns of genes from supplementary tables. Genes are given as human symbols even where the study used another organism, and not in the table's order.

Column: 12672_2025_Article_2252.nxml-Table_1-Antibody
Genes (6): CD163, CD68, CXCR2, FUT4, SEPTIN9, SERPINE1
